Paper: PMC9304871
Gene lists read by software from the paper's tables and supplementary files (Rummagene). Names were converted to human gene symbols, whatever the organism studied; row order is not kept.

Column: fonc-12-877878.nxml--Gene_markers
Caption: with the expression level of TTN in TIMER and GEPIA databases. (Figure 7 and **Table 2**)  Correlation analysis between TTN and related genes and markers of monocyte and macrophages in GEPIANormalPCD860.29CCL2CD68IL10IRF5NOS2PTGS2CD163MS4A4AVSIG4
Genes (11): IRF5 MS4A4A IL10 CD68 NOS2 CD86 CCL2 CD163 PTGS2 OCA2 VSIG4

Column: Table_1.docx-0-Gene_markers
Caption: moderately correlated. Biomarker sets of immune cells were significantly associated with TTN in LUAD (**Table S1**)  Click here for additional data file
Genes (52): IL10 STAT5B CD2 HLA-DRA CD163 STAT4 GATA3 STAT1 KIR3DL3 LAG3 KIR2DL3 KIR2DL4 CD79A HLA-DQB1 NOS2 CD3D GZMB KIR3DL1 TGFB1 CD86 IL13 CD8B HLA-DPA1 CD68 TBX21 CD1C CD19 STAT6 CCR8 FOXP3 KIR3DL2 HLA-DPB1 CD8A VSIG4 ITGAM KIR2DL1 CSF1R STAT5A KIR2DS4 ITGAX STAT3 IFNG PTGS2 NRP1 CD3E CTLA4 IL21 BCL6 CEACAM8 CCL2 IRF5 CCR7
